Paper: PMC3049449
Gene lists read by software from the paper's tables and supplementary files (Rummagene). Names were converted to human gene symbols, whatever the organism studied; row order is not kept.

Column: v1.xml-Table_1-Gene_Name
Genes (7): GOT2, SLC27A4, SLC2A1, LPL, CD36, SLC2A3, SLC27A1
